Source: Rummagene, which extracts columns of genes from supplementary tables. Genes are given as human symbols even where the study used another organism, and not in the table's order.

Genes (13): COL2A1, COL4A1, COL4A2, COL11A1, COL3A1, COL9A1, COL5A1, COL1A2, COL5A2, COL10A1, COL11A2, COL9A2, COL14A1
Column: 13287_2026_5134_MOESM1_ESM.pdf-0-COL1A1

Genes (10): PDCD6IP, LUM, LAMC1, NID1, LOXL2, PHLDB1, LOX, MYH11, P4HA1, MIA3
Column: 13287_2026_5134_MOESM1_ESM.pdf-0-LAMB2

Genes (21): YBX3, RYR1, SVIL, MAPK14, PKM, NES, LAMA2, NDE1, VCAN, SGCA, UQCC2, GPX1, VAMP5, USP2, STAC3, RAB10, MGP, PAFAH1B1, YAP1, MYOZ1, SMYD1
Column: 13287_2026_5134_MOESM1_ESM.pdf-1-RPS6KB1

Paper: PMC13637147
